Paper: PMC12207989
Gene lists read by software from the paper's tables and supplementary files (Rummagene). Names were converted to human gene symbols, whatever the organism studied; row order is not kept.

Column: JCMM-29-e70691.nxml-TABLE_3-Gene
Genes (7): ADAMTS5, AKT1, COL2A1, GAPDH, GPX4, MMP13, SOX9
